Source: Rummagene, which extracts columns of genes from supplementary tables. Genes are given as human symbols even where the study used another organism, and not in the table's order.

Genes (77): ACKR1, ADAM8, ARHGAP1, CD2, CD22, CD28, CD34, CD37, CD40, CD48, CD58, CD79A, CD8A, CD8B, CD9, CST7, CTLA4, CTNND1, CTTN, CXCL12, CXCR5, DPP4, ENAH, F11R, FCAR, FLT3LG, FUT4, GRAP2, ICOS, ICOSLG, IGLL1, ITGA5, ITGB1, ITGB7, JAM3, LILRA1, LILRA2, LILRA3, LILRA4, LILRA5, LILRA6, LILRB2, LILRB3, LILRB4, MAL, MARCO, MMP1, MMP10, MMP12, MMP14, MMP19, MMP7, MST1R, MUC1, MYL6, PTPRU, PXN, RASSF5, SCARF2, SELE, SELL, SELP, SELPLG, SIGLEC10, SIGLEC5, SIPA1, SIRPA, SIRPB1, SIRPG, SLA2, TACR1, THY1, VCAM1, VCL, VPREB1, XCL1, ZAP70
Column: 13287_2018_820_MOESM1_ESM.xlsx-Sheet1-Table_S1_1027_Inflammation-Related_Genes
Caption: To investigate IRGs’ prognostic role in LUAD, **1**  Table S1. Presenting 1027 inflammation-related genes measured in this study. Loza et al. [20] identified associations between novel variants in inflammation-related genes and several common diseases, especially for some cancers. Genetic studies also provided evidence that some cancers were associated with inflammatory pathways which impact the risk of cancer initiation, progression and severity. (XLSX 17 kb)

Genes (76): ABL1, BTK, CCL1, CCL11, CCL13, CCL15, CCL16, CCL17, CCL18, CCL2, CCL22, CCL23, CCL4, CCL5, CCL7, CCL8, CCR7, CD226, CD38, CD40LG, CD80, CD86, CDH5, CEACAM5, CKLF, CRK, CX3CL1, CXCL16, DAPP1, EDNRA, FOXP3, FYN, HDAC1, ICAM1, ICAM2, ICAM3, ICAM5, ITGA2B, ITGA3, ITGAD, ITGAE, ITGAL, ITGAM, ITGAX, ITGB3, ITGB4, ITK, JUN, LCP2, MAP3K6, MKNK1, MMP2, MSR1, MYH10, NAMPT, NRAS, PAG1, PAX5, PDCD1LG2, PECAM1, PILRB, PRKCZ, RAP1A, RPS6KA1, SCGB3A1, SEMA4D, SH3BP2, SHB, SPN, SYK, TCF7, TEC, TFEB, TREM1, TREM2, TXK
Column: 13287_2018_820_MOESM1_ESM.xlsx-Sheet1-Unnamed_1

Genes (77): ALCAM, ALS2, ATF1, ATF3, BCAR1, CCL20, CCR1, CCR2, CCR3, CCR4, CCR5, CCR8, CCRL2, CD33, CD47, CD96, CEACAM1, CEACAM3, CEACAM6, CEACAM8, CX3CR1, CXCL1, CXCL2, CXCL3, CXCL5, CXCR6, DDIT3, DUSP10, DUSP6, EEF2K, ETS1, FOS, FOSL1, HRAS, HSPB2, IFI16, INS, ITGA4, ITGA6, ITGAV, ITGB2, JAM2, KRAS, MADD, MAP2K1, MAPK3, MAPK8, MAPKAPK2, MAPKAPK5, MAX, MEF2A, MEF2D, MIF, MMP9, MYH9, PAK1, PLA2G4A, PLAUR, PPBP, PPM1A, PPP1CA, PPP1CC, PPP2R1B, PRKCB, PRKCQ, RAPGEF3, RASGRP1, RHOA, RHOH, ROCK2, RPS6KA4, RPS6KA5, SHC1, SOS2, TLN2, VASP, XCR1
Column: 13287_2018_820_MOESM1_ESM.xlsx-Sheet1-Unnamed_2

Genes (78): ATF2, ATF4, BAD, BIRC2, BIRC3, CAPN1, CAPN2, CASP7, CASP9, CCL19, CCL21, CCL24, CCL26, CCL27, CCL28, CCR6, CD36, CD99, CXCL10, CXCL11, CXCL13, CXCL14, CXCL9, DAP3, DFFA, DFFB, DUSP2, EGF, EP300, ETS2, EZR, FADD, FAS, FASLG, FYB1, GAS2, HMGN1, HMMR, ITGA1, ITGA2, JUND, KCNH8, KSR1, LECT2, LMNA, MAP2K2, MAP2K3, MAP2K4, MAP2K6, MAP3K1, MAP4K1, MAPK1, MAPK11, MAPK12, MAPKAPK3, MCL1, MEF2B, MYCN, NT5E, PARP1, PLCG1, PPARG, PPP1CB, PPP1R7, PPP2R1A, PPP2R3A, PRKCA, PRKCD, PRKCE, PTPN12, RAC2, RAF1, SOS1, SRC, TAB1, YWHAB, YWHAH, YWHAQ
Column: 13287_2018_820_MOESM1_ESM.xlsx-Sheet1-Unnamed_3

Genes (79): A4GALT, ACIN1, APAF1, ARAF, B3GAT1, BAK1, BAX, BBC3, BCL2, BCL2A1, BCL2L1, BCL2L10, BCL2L11, BCL2L12, BCL2L13, BCL2L14, BCL2L2, BID, BIK, BRAF, CAPN10, CAPNS1, CASP10, CASP12, CASP14, CASP3, CASP6, CASP8, CASP8AP2, CD160, CD244, CFLAR, CRADD, DAP, DAXX, DIABLO, DUSP1, DUSP4, DUSP9, EGFR, ELK1, ESR1, FAIM, FCGR3A, HDAC2, HINT1, HSPB1, HTRA2, KLRB1, KLRD1, LYN, MAP3K5, MAP3K7, MAPK13, MAPK14, MAPK9, MEF2C, MYC, NCAM1, PPP2CA, PPP2CB, PPP2R2B, PTK2, PTPN13, PTPN6, PTPRK, RAC1, RAPGEF1, RASA1, RIPK3, ROCK1, TAB2, TANK, TLN1, TNFRSF21, TNFSF10, TP53, YWHAG, YWHAZ
Column: 13287_2018_820_MOESM1_ESM.xlsx-Sheet1-Unnamed_4

Genes (79): AKAP5, BCL10, BTRC, C1QA, C1QB, C1QC, C4BPA, C4BPB, C8A, C8B, CABIN1, CAMK1D, CAMK4, CARD14, CASP2, CD300A, CD46, CD55, CD59, CFH, CHUK, CR1, CR2, CSNK2A2, CYCS, DAPK1, ENDOG, HLA-E, HLA-G, KIR2DS4, KIR3DL2, KIR3DL3, KLRC1, KLRC2, KLRC4, KLRK1, LAIR1, LILRB1, MALT1, MAP2K7, MAP3K14, MAP3K3, MASP2, MBL2, MEFV, MICA, MICB, NCR1, NCR2, NCR3, NFAT5, NFATC1, NFATC2, NFATC3, NFATC4, NFKB2, NFKBIA, NFRKB, PPP3CA, PPP3CB, PPP3CC, PPP3R1, PPP3R2, PTPN11, RAET1E, RELA, RIPK2, SERPINC1, SH2D1A, SIGLEC7, SPTAN1, TBK1, TNFRSF10A, TNFRSF10B, TNFRSF10C, TNFRSF10D, TYROBP, UBE2N, ULBP3
Column: 13287_2018_820_MOESM1_ESM.xlsx-Sheet1-Unnamed_5

Genes (79): BCL3, BCL6, C1R, C1S, C2, C3, C3AR1, C4B, C5, C5AR1, C6, C7, C8G, C9, CARD10, CARD11, CARD9, CD1A, CD1B, CD1C, CD1D, CD1E, CD207, CD209, CD74, CFB, CFD, CFI, CFP, CIITA, CPAMD8, CRP, CSF1, CSF3R, CSNK2A1, CSNK2B, CTSS, EIF2AK2, IFI30, IKBKB, IKBKG, IL10, IL12RB2, IL19, IL22RA1, IL23R, IL6R, ILF2, JAK1, LAG3, LILRB5, MASP1, NFKB1, NFKBIB, NFKBIE, PIAS3, PRSS16, PSMA1, PSMB5, PSME1, PSME2, REL, RELB, RFX1, RFX4, RFXANK, RIPK1, S100A12, S100A8, S100A9, SERPINA1, SERPINA5, SERPIND1, SERPINE1, SERPINF2, SERPING1, TXLNA, UBE2V1, XBP1
Column: 13287_2018_820_MOESM1_ESM.xlsx-Sheet1-Unnamed_6

Genes (79): ACE, AKT1, AKT3, BMP4, BMPR1A, CASP1, CCND1, CDC37, CDKN1B, CSF3, FOXO1, GATA3, HLA-A, HLA-B, HLA-C, HLA-DMA, HLA-DMB, HLA-DOA, HLA-DPA1, HLA-DPB1, HLA-DQA1, HLA-DQA2, HLA-DQB2, HLA-DRA, HMGB1, HSP90AA1, IFNG, IL10RA, IL15RA, IL16, IL17C, IL17D, IL18, IL20, IL21R, IL22, IL24, IL25, IL26, IL2RA, IL31, IL32, IL4R, ILK, INPPL1, IRF6, IRF7, IRF8, IRF9, MAP3K8, MDM2, MTOR, MYH4, NFX1, PDPK1, PIAS1, PIK3CD, PIK3R3, PIK3R5, PSMB9, PTEN, RPS6KB1, RPS6KB2, SOCS1, SOCS2, SOCS4, STAT2, STAT3, STAT5A, STAT5B, STAT6, TAP1, TAP2, TAPBP, TBX21, TGFB2, TGFB3, THEM4, TSC2
Column: 13287_2018_820_MOESM1_ESM.xlsx-Sheet1-Unnamed_7

Genes (78): ADAM17, AKT2, ANPEP, BMPR2, BPI, CAT, CDKN1A, CMA1, CTNNB1, CYBB, EBI3, EIF4E, ELANE, GAB1, GPX2, GPX3, GZMA, GZMB, GZMH, GZMM, HSP90AB1, IFNL1, IFNL2, IFNL3, IL11, IL12RB1, IL18R1, IL18RAP, IL1A, IL1B, IL1R1, IL1R2, IL1RN, IL25, IL27RA, IL33R, IL36A, IL36B, IL36G, IL36R, IL36RN, IL37, IL38, INPP5D, IRF3, JAK3, LIMS1, NCF2, NMI, NOS2, NOS3, PIAS2, PIAS4, PIK3CA, PIK3CB, PIK3R1, PIK3R2, PRDX1, PRDX2, PRDX4, PRF1, PRG2, PRTN3, PTPN2, RHEB, SOCS3, SOCS5, SOCS6, SOD1, SOD2, STAT1, STAT4, TGFA, TGFB1, TNFRSF14, TNFRSF4, TSC1, TYK2
Column: 13287_2018_820_MOESM1_ESM.xlsx-Sheet1-Unnamed_8

Genes (78): BMP2, BMPR1B, CD27, CD70, CEBPB, CISH, CSF2, CSF2RB, CXCL8, CXCR2, FCER2, IFNAR1, IFNAR2, IFNGR2, IL10RB, IL12A, IL13, IL15, IL17RA, IL17RB, IL1RAP, IL2, IL21, IL2RB, IL3, IL31RA, IL5, IL5RA, IL6ST, IL7R, IRF1, IRF2, LIF, LIFR, LTA, LTBR, OSM, OSMR, PDGFB, PDGFRA, PGLYRP1, PTPN1, PTX3, SLAMF6, TDP2, TGFBR2, TGIF2, THPO, TNF, TNFAIP3, TNFAIP6, TNFRSF11A, TNFRSF11B, TNFRSF12A, TNFRSF13B, TNFRSF13C, TNFRSF17, TNFRSF19, TNFRSF1A, TNFRSF1B, TNFRSF25, TNFRSF9, TNFSF11, TNFSF12, TNFSF13B, TNFSF14, TNFSF15, TNFSF18, TNFSF4, TNFSF8, TNFSF9, TNIP1, TRADD, TRAF1, TRAF2, TRAF3, TRAF5, TRAF6
Column: 13287_2018_820_MOESM1_ESM.xlsx-Sheet1-Unnamed_9

Genes (78): AGER, BLNK, CBL, CD3E, CD4, CD44, CD5, CD68, CD79B, CSF1R, CSK, EDNRB, ENG, FCER1G, FCGR2A, FCGR2B, FLT3, GRB2, IFNA1, IFNA10, IFNA2, IFNA21, IFNA4, IFNA5, IFNA6, IFNA8, IFNB1, IFNGR1, IFNK, IFNW1, IL12B, IL13RA1, IL13RA2, IL17A, IL17B, IL17F, IL2RG, IL33, IL3RA, IL4, IL6, IL7, IL9, IRF4, IRF5, JAK2, KITLG, LAT, LRRC23, MED14, MS4A1, MS4A2, NFIL3, PDGFRB, PIGR, PIK3AP1, PLA2G2A, PLA2G2D, PTGER3, PTGFR, PTPN7, PTPRC, PTPRJ, RAG1, SCARF1, SCGB1A1, SECTM1, SH2D1B, SLAMF1, SLAMF7, SLC3A2, SLC7A5, TCIRG1, TGFBR1, VAV1, VEGFA, ZAP70, ZEB1
Column: 13287_2018_820_MOESM1_ESM.xlsx-Sheet1-Unnamed_10

Genes (76): AKR1C3, ALOX12, ALOX12B, ALOX15, ALOX15B, ALOX5, ALOX5AP, CARD6, CARD8, CD101, CD14, CD180, CD52, CD53, CYSLTR1, CYSLTR2, DPEP1, DPEP2, DPEP3, FAF1, FCER1A, FKBP4, FPR2, FPR3, GGT1, GMEB1, IFIH1, IGSF3, IRAK1, IRAK2, LBP, LCK, LTA4H, LTC4S, LY96, MED1, MGST2, MGST3, MYD88, NLRC4, NLRP12, NLRP2, NOD1, NR4A1, PRKRA, PTAFR, PTGDR, PTGDR2, PTGDS, PTGER1, PTGER2, PTGER4, PTGES, PTGES2, PTGES3, PTGIR, PTGIS, PTGS1, PTGS2, PTPN22, RIGI, SLAMF9, TBXA2R, TBXAS1, TICAM2, TLR1, TLR10, TLR2, TLR3, TLR4, TLR5, TLR6, TLR7, TLR8, TLR9, VTCN1
Column: 13287_2018_820_MOESM1_ESM.xlsx-Sheet1-Unnamed_11

Genes (79): ADCY1, ADCY2, ADCY4, ADCY5, ADCY6, ADORA1, ADORA2A, ADORA2B, ADORA3, ADRA2A, ADRA2C, ADRB2, CARD18, CASP5, CAVIN2, CITED2, COP1, CREB1, CREBBP, CREM, ECSIT, FOXO3, GLCCI1, GMEB2, GRK2, GRK4, HRH1, HRH2, HSP90B1, HSPD1, IRAK3, IRAK4, KPNA1, NCOA1, NCOA2, NLRP1, NLRP3, NLRP6, NOD2, NR2F1, NR3C1, NR4A2, NRIP1, OAS1, OAS2, PDE1A, PDE1B, PDE1C, PDE2A, PDE3A, PDE3B, PDE4A, PDE4B, PDE4C, PDE4D, PGLYRP2, PGLYRP3, PGLYRP4, PLCB1, PLCB2, PLCB3, PLCB4, PPARA, PPARGC1A, PRKACA, PRKACB, PRKACG, PRKAR1A, PRKAR2A, PRKAR2B, PTK2B, PYCARD, RGS1, SARM1, SGK1, SYNGAP1, TICAM1, TIRAP, TOLLIP
Column: 13287_2018_820_MOESM1_ESM.xlsx-Sheet1-Unnamed_12

Paper: PMC5883886
